Paper: PMC5476424
Gene lists read by software from the paper's tables and supplementary files (Rummagene). Names were converted to human gene symbols, whatever the organism studied; row order is not kept.

Column: 10.1177_1176934317715238.nxml--TRANSCRIPTION_FACTORS
Caption: most of them to be associated with transcription factor families SOX, FOX, and GATA (**Table 4**)  Transcription factor–binding sites detected by JASPAR in the main motifs identified in the noncoding sequences2SOX3FOXP1SOX10SOX6GATA3MZF1_5-13MZF1_1-4HLTFGATA4FOXP2GATA2GATA1FOXD3FOXO1SP1KLF5ZNF263MECOMFOXI1ZNF354CMEF2CFOXL1CRXEGR1E2F1SPIBSOX5E2F4IRF1EGR2SOX9EN1SPI1SP2NKX2-5KLF4CDX2E2F6SOX17SOX2Total
Genes (38): GATA3, GATA2, MECOM, ZNF263, SOX9, IRF1, SP1, EGR2, SOX2, CDX2, E2F4, FOXI1, FOXL1, EN1, NKX2-5, FOXD3, KLF5, SP2, HLTF, E2F1, SOX6, GATA4, FOXO1, SOX10, CRX, E2F6, EGR1, FOXP1, MEF2C, SPI1, SOX3, SOX17, GATA1, ZNF354C, FOXP2, KLF4, SOX5, SPIB
